Gene lists read by software from the paper's tables and supplementary files (Rummagene). Names were converted to human gene symbols, whatever the organism studied; row order is not kept.

Genes (915): AADAT, ABCA7, ABCB1, ABCC1, ABCC4, ABCC5, ABR, ACACB, ACADL, ACADS, ACE2, ACMSD, ACOX2, ACP6, ACSL4, ACSM2B, ADA2, ADAMTS2, ADAMTSL2, ADCY7, ADGRA3, ADGRE2, ADGRE5, ADGRV1, ADRA2A, ADSS1, AEBP1, AGFG1, AGL, AGXT2, AIM2, AKAP7, AKAP9, AKT3, ALDH3A1, ALDH8A1, ALKBH2, ALKBH7, ALOX5, ALOX5AP, ANGPTL2, ANKRD29, ANKRD44, ANTXR1, ANXA10, ANXA2, ANXA4, ANXA5, AOAH, APCDD1, APH1B, APOBEC3G, APOL3, AQP1, AQP3, ARHGAP18, ARHGAP25, ARHGAP30, ARHGAP9, ARHGEF2, ARK2C, ARL4C, ARPC1B, ARPC5, ARRDC2, ARRDC3, ASAP1, ASB2, ASPA, ATP1B3, ATP2A3, ATP8A1, ATP8B1, ATP8B2, ATR, B3GNT7, BAAT, BAMBI, BCAT1, BCL11B, BCL2, BHLHE41, BICC1, BICDL1, BIRC3, BMERB1, BNIP3, BPHL, BTG2, BTK, BTN2A1, BTN2A2, C11orf71, C16orf54, C1QB, C1QC, C1orf115, C1orf216, C7, C8B, CACNB3, CALHM2, CALHM6, CAPG, CAPN2, CARD16, CASP1, CASP4, CASP8, CBFB, CBL, CBLN4, CCDC88B, CCL20, CCL4, CCL5, CCL8, CCND1, CCND2, CCND3, CCR1, CCR2, CCR5, CCS, CD163, CD180, CD2, CD24, CD247, CD27, CD274, CD300LF, CD3D, CD3G, CD44, CD48, CD5, CD52, CD53, CD58, CD6, CD72, CD74, CD83, CD84, CD86, CD8A, CD8B, CD96, CDC42SE1, CDC7, CDCP1, CDH6, CDKN1A, CELF2, CENPF, CENPK, CENPV, CEP15, CFAP20, CFD, CFL2, CFTR, CHD3, CHFR, CHST11, CHST12, CHST4, CIDEB, CIITA, CKAP2, CLDN10, CLDN11, CLDN14, CLDN7, CLEC2D, CLEC4A, CLEC7A, CLIC2, CLIC6, CLIP4, CMTM3, CMTM7, CMTM8, CNBP, COL16A1, COL1A1, COL1A2, COL3A1, COL4A1, COL4A2, COL5A1, COQ8A, CORO1A, COTL1, COX20, COXFA4L3, CPVL, CRACR2A, CRHR2, CRISPLD2, CRLF3, CRTAM, CSF2RB, CST7, CTBP2, CTNNA1, CTSA, CTSC, CTSS, CXCL1, CXCL10, CXCL11, CXCL6, CXCL8, CXCL9, CXCR4, CXCR6, CYBA, CYBB, CYBC1, CYC1, CYP17A1, CYP2C19, CYP4A11, CYTIP, DCAF6, DCBLD2, DCDC2, DCN, DDB2, DEF6, DENND1C, DERA, DGKA, DHRS1, DHRS9, DKK3, DMXL2, DNAJC12, DNASE1L3, DNMT3L, DOCK11, DOCK2, DOCK8, DOK3, DRAM1, DTNBP1, E2F3, EBP, EBPL, ECH1, ECSIT, EEIG2, EGR2, EHF, ELF4, ELOVL7, EMILIN2, EMP3, ENTPD1, EOMES, EPB41L2, EPB41L3, EPB41L4A, EPCAM, EPDR1, EPHX2, ERMP1, ETFBKMT, EVA1B, EVI2A, EVI2B, EZH2, F10, FAIM, FAM111A, FAM169A, FAM3B, FAM78A, FANCI, FAS, FASLG, FAT1, FBN1, FBXL4, FCER1G, FCGR2A, FCMR, FCN1, FDXR, FERMT3, FGD2, FGD3, FGL2, FGR, FILIP1L, FMNL2, FNIP2, FOCAD, FPR3, FRMD4A, FUT8, FXYD1, FXYD2, FXYD5, FYB1, GAB3, GALNT10, GALNT6, GALNT7, GAS2L3, GASK1A, GATA3, GBGT1, GBP2, GBP4, GBP5, GCHFR, GDF15, GIMAP2, GIMAP6, GINS1, GLA, GLRX5, GLYAT, GM2A, GMIP, GNAI1, GNE, GNG2, GOLM1, GOT2, GPBAR1, GPBP1L1, GPC3, GPCPD1, GPER1, GPNMB, GPR171, GPR34, GPR65, GPRC5B, GPRIN3, GPX2, GRAMD1B, GRAMD1C, GRB14, GRHL2, GRHPR, GRK3, GRK5, GRN, GSDME, GSN, GSTP1, GTF2E1, GYPC, GYS2, GZMA, GZMH, GZMK, HACD4, HAGH, HAO1, HAVCR2, HCK, HCLS1, HEG1, HELLS, HENMT1, HJURP, HKDC1, HLA-DMA, HLA-DMB, HLA-DOA, HLA-DOB, HLA-DPB1, HLA-DQB1, HLA-DRA, HLA-F, HMGCS2, HOPX, HPRT1, HPSE, HSD17B14, HSD17B8, HSPA6, HSPB9, ICAM2, ID4, IER3, IER5, IFI16, IFIT3, IFNG, IFNGR1, IFNGR2, IGSF6, IKBKB, IKBKG, IKZF1, IKZF2, IKZF3, IL10RA, IL12RB1, IL15, IL16, IL18, IL21R, IL32, IL7R, INPP5D, INTS6L, IQGAP1, IRAK3, IRF6, IRF8, ISG20, ITGAL, ITGAM, ITGAV, ITGB2, ITK, ITM2A, JAK3, JAML, KCNAB2, KCNJ16, KCNN2, KDELR3, KHK, KLF12, KLHDC1, KLHDC10, KLHDC2, KLHL2, KLHL29, KLHL6, KLKB1, KNTC1, KRCC1, KRT18, KRT19, KRT23, KRT8, LACC1, LAMA2, LAMP3, LAPTM5, LBH, LCAT, LCK, LCP2, LDOC1, LFNG, LGALS3, LGALS3BP, LILRB1, LILRB2, LILRB3, LILRB5, LIMK2, LIPC, LOX, LOXL4, LPAR2, LPAR5, LPCAT1, LPCAT2, LPXN, LRRC40, LST1, LTB, LUM, LXN, LY75, LY86, LY9, LY96, LYN, LYZ, MACROD1, MACROH2A1, MAFF, MAML2, MAN2B1, MAOB, MAP3K1, MARCHF1, MARCKS, MCEE, MCM2, MCM4, MCM5, MCM6, MCOLN2, MCTP1, MDFIC, MDN1, ME1, MEAF6, MELK, MET, METAP1D, METRNL, METTL8, MFAP4, MFHAS1, MFSD1, MFSD6, MGAT4A, MGMT, MICALL2, MIMS1, MLKL, MMAB, MMP2, MMP7, MNDA, MOB3A, MOCS1, MORC4, MPDZ, MPEG1, MPLKIP, MR1, MRC2, MRPL34, MRPS18B, MS4A4A, MS4A7, MSN, MSR1, MTARC1, MTARC2, MTCL1, MTHFD2, MTMR10, MVP, MXI1, MXRA5, MYC, MYCT1, MYO1F, MYO5A, MYOF, NABP1, NARS2, NAV3, NBEAL2, NCAPG, NCEH1, NCKAP1L, NCOR2, NDC80, NDFIP2, NECTIN3, NEDD9, NET1, NEURL1B, NFAM1, NFE2L3, NHSL3, NIBAN1, NIN, NIPAL2, NKD2, NKG7, NLRC3, NLRC5, NOAZFP, NOD2, NR3C2, NRM, NUDT6, NUP88, OGFRL1, ORC6, OSBPL3, OXCT1, P2RY13, P2RY14, P2RY6, P2RY8, PACC1, PAG1, PAIP2B, PAOX, PAPLN, PARP8, PARVG, PBLD, PCBD1, PCED1B, PCGF6, PCLAF, PCMT1, PCOLCE2, PDGFD, PDGFRA, PDP1, PDZK1IP1, PECAM1, PEX19, PFKFB3, PFKP, PGCKA1, PGM1, PHF10, PHLDA1, PHLPP1, PIK3C2G, PIK3CD, PIK3CG, PIK3R3, PILRA, PIP4K2A, PIWIL4, PLA2G2A, PLA2G4A, PLA2G4C, PLBD1, PLCXD3, PLEKHA2, PLEKHB2, PLEKHH1, PLK2, PLPP2, PLXDC2, PLXNA1, PLXNC1, PNMA1, PNMA2, PNMA8A, PODN, POLA1, POLR3GL, POT1, POU2AF1, PPP1R16A, PPP1R16B, PPP1R18, PPP1R1A, PPP1R21, PRAG1, PRDM1, PREX1, PRF1, PRKX, PROC, PRPSAP1, PSAP, PSMB9, PTAFR, PTBP3, PTGER4, PTGS1, PTPN22, PTPN6, PTPN7, PTPRC, PTPRCAP, PTPRE, PVRIG, PXMP2, PYCARD, QSOX1, RAB31, RAB38, RABEP2, RAC2, RAD51AP1, RAP2A, RAP2B, RAPGEF6, RARRES1, RASA3, RASGEF1A, RASGRP1, RCAN3, RCC2, RDH10, RFX5, RGL1, RGS1, RGS10, RGS4, RHOQ, RING1, RIPK2, RLIG1, RMI2, RMND5A, RNASE4, RNASE6, RNASET2, RNF145, RNF213, RPP14, RPS27L, RPS6KA1, RTN1, RUBCNL, RUNX3, S100A11, S100A4, S100A6, SAMD11, SAMD3, SAMD9, SAMD9L, SAMHD1, SAMSN1, SASH3, SCCPDH, SCPEP1, SDC2, SDC3, SEC22C, SEC62, SEL1L3, SELENOM, SELENON, SELPLG, SEPHS2, SERPINB1, SERPINB9, SERPINE2, SERPINF2, SERTAD1, SERTAD2, SETD7, SFMBT2, SGTB, SH2D1A, SH3BGRL3, SHMT2, SHTN1, SIGLEC1, SINHCAF, SIRPA, SIRPG, SLA, SLA2, SLAMF6, SLAMF7, SLAMF8, SLC10A1, SLC12A1, SLC16A10, SLC17A2, SLC18B1, SLC19A2, SLC25A13, SLC25A24, SLC26A2, SLC29A3, SLC2A6, SLC36A1, SLC37A4, SLC39A10, SLC39A8, SLC51B, SLC66A2, SLC6A1, SLC6A6, SLC7A1, SLC7A7, SLC9B2, SLCO3A1, SLFN11, SLFN13, SLIT2, SMIM3, SMURF2, SNRNP25, SNX20, SORT1, SOWAHC, SOX4, SOX9, SP110, SPA17, SPOCK2, SPRING1, SPRYD4, SRD5A1, SS18L1, ST13, ST3GAL6, ST6GAL1, ST8SIA4, STAMBPL1, STAT1, STK10, STK17A, STK17B, STK39, STK4, STRADB, STX11, STX7, SUSD1, SUSD2, SYK, SYNM, SYTL5, TACSTD2, TADA1, TAGAP, TAP1, TAP2, TBC1D13, TBXAS1, TCEA1, TCEA3, TCFL5, TCIRG1, TECR, TESC, TFEC, TGDS, TGFB1, THBS1, THBS2, THEMIS2, THNSL1, TIGAR, TIGIT, TIMP1, TKT, TLR8, TMC4, TMC6, TMC8, TMEM106A, TMEM144, TMEM200A, TMEM220, TMEM256, TMEM51, TMEM52, TMPRSS3, TMSB10, TNFAIP2, TNFAIP8, TNFRSF10A, TNFRSF10C, TNFRSF12A, TNFRSF17, TNFRSF1B, TNFRSF21, TNFSF13, TNFSF13B, TP53BP2, TP53I3, TPPP2, TRAF3IP3, TRAF5, TRAFD1, TRAPPC6A, TREM2, TRERF1, TRIM14, TRIM15, TRIM22, TRIM69, TTC36, TTL, TYMS, TYROBP, UAP1L1, UBASH3B, UBE2A, UBE2D1, UBE2L6, UBE2T, UCP2, UNC13D, UPB1, USP30, VAMP1, VAT1, VAV1, VAV3, VCAN, VIM, VNN2, VOPP1, VPS41, VPS45, VSIR, VSNL1, WARS1, WASHC2C, WDR59, WIPF1, WSB1, XCL1, YWHAB, ZBTB33, ZFP1, ZG16B, ZMAT3, ZNF101, ZNF22, ZNF260, ZNF395, ZNF511, ZNF513, ZNF747, ZNF831, ZSCAN21, ZWINT
Column: IMT2-3-e221-s001.xlsx-S4-Table_S4_Differential_expressed_genes_HBeAg-_Hepatitis_vs_HBeAg-_infection

Genes (1071): ABCC1, ABCC5, ABCG1, ABI2, ABR, ACAA2, ACAP2, ACAT1, ACER3, ACMSD, ACOT13, ACOX2, ACP5, ACSL4, ACTN1, ADA2, ADAM10, ADAM28, ADAMTS14, ADAMTS2, ADCY4, ADCY7, ADD3, ADGRA2, ADGRA3, ADGRE2, ADGRE5, ADGRV1, ADK, ADPGK, AEBP1, AFG2A, AGT, AKNA, AKR7A3, AKT3, ALDH2, ALDH8A1, ALKBH5, ALKBH7, ALOX5, AMPD3, ANAPC11, ANAPC16, ANG, ANGPTL2, ANKRD22, ANKRD44, ANOS1, ANTXR1, ANXA4, ANXA5, AOAH, AP4B1, APOBEC3C, APOBEC3G, APOL3, APOM, AQP1, ARGLU1, ARHGAP17, ARHGAP18, ARHGAP25, ARHGAP27, ARHGAP30, ARHGAP45, ARHGAP9, ARHGEF2, ARHGEF3, ARHGEF6, ARL11, ARL4C, ARRB1, ASAP1, ASB2, ASPHD2, ASPM, ATAD2, ATF7IP2, ATP11A, ATP1B3, ATP2A3, ATP2B4, ATP5IF1, ATP5PF, ATP6V1C1, ATP7A, ATP8B1, ATP8B2, ATP8B4, ATR, ATRX, AURKAIP1, AXL, AZGP1, BAZ1A, BCAT1, BCCIP, BCL11B, BCL2, BCL2L14, BEX2, BEX4, BICC1, BICDL1, BIN2, BIRC3, BLVRA, BMERB1, BTD, BTG2, BTK, BTN2A1, BTN2A2, BTN3A2, BTN3A3, BUB1B, C11orf71, C16orf54, C1QB, C1QC, C2CD5, C3AR1, C5AR1, C7, C8orf82, CA2, CALHM6, CAP1, CAPN2, CARD6, CASP1, CASP2, CBFB, CBL, CCDC146, CCL18, CCL19, CCL20, CCL4, CCL5, CCL8, CCNA2, CCND2, CCND3, CCNF, CCR2, CCR5, CCS, CCSAP, CCT6B, CD163, CD163L1, CD180, CD2, CD24, CD244, CD247, CD27, CD274, CD300A, CD300LF, CD38, CD3D, CD3G, CD44, CD48, CD5, CD53, CD5L, CD69, CD72, CD74, CD83, CD84, CD86, CD8A, CD8B, CD96, CDC42EP3, CDC7, CDH6, CDNF, CELF2, CENPE, CENPF, CENPV, CEP290, CERS2, CFAP119, CFD, CHCHD1, CHMP2A, CHN2, CHST11, CIAO2A, CIDEB, CIITA, CISD3, CKAP2, CLDN11, CLEC4A, CLEC7A, CLHC1, CLIC6, CLIP4, CLPTM1L, CLSTN1, CMBL, CMKLR1, CMTM7, CMTM8, CNBP, COL14A1, COL16A1, COL1A1, COL1A2, COL3A1, COL4A1, COL5A1, COL5A2, CORO1A, COTL1, COX5B, COX6A1, COX7A2, COXFA4L3, CPB2, CPNE5, CPPED1, CPVL, CRACR2A, CRIP1, CRISPLD2, CRLF3, CRTAM, CRYBG3, CRYL1, CSF2RB, CSRNP2, CST7, CTLA4, CTSA, CTSC, CTSS, CTTNBP2NL, CWC15, CXCL1, CXCL10, CXCL11, CXCL16, CXCL6, CXCL9, CXCR4, CXCR6, CYB5A, CYB5D2, CYBA, CYBB, CYC1, CYLD, CYP17A1, CYP2A6, CYP2C8, CYSLTR1, CYTIP, DAB2, DAO, DBI, DCDC2, DCK, DCP2, DCXR, DDX60, DENND1C, DENND5A, DERA, DGAT2, DGKA, DGKH, DGKZ, DGLUCY, DHRS12, DKK3, DMXL2, DNASE1L3, DOCK10, DOCK11, DOCK2, DOCK8, DOCK9, DOK3, DPT, DPYSL2, DRAM1, DYDC2, E2F8, EBPL, ECH1, ECHS1, ECI2, ECSIT, EDNRA, EEIG2, EGR2, EHBP1L1, EHF, EIF4EBP1, ELF1, ELF4, ELK4, ELOVL7, ELP6, EMILIN2, ENPP2, ENPP4, ENPP5, ENTPD1, ENTPD4, EOMES, EPB41, EPB41L2, EPB41L3, EPB41L4B, EPB41L5, EPCAM, EPHA3, EPHX2, EPSTI1, ERMP1, ESD, ETFB, ETS1, EVA1A, EVI2A, EVI2B, EXOC1, EZH2, F10, F13A1, FAM111A, FAM135A, FAM13C, FAM78A, FANCM, FASLG, FAT1, FBLIM1, FBN1, FCAMR, FCGR2A, FCMR, FCN1, FCRL3, FDX1, FER, FGD2, FGL2, FGR, FH, FHOD1, FILIP1L, FMNL2, FNBP1, FPR1, FPR3, FRMD4A, FUOM, FUT4, FUT8, FXYD1, FXYD5, FYB1, GAB3, GALC, GALNT7, GATA3, GATD3, GATM, GBP2, GBP3, GBP4, GBP5, GCC2, GCHFR, GDPD3, GIMAP1, GIMAP2, GIMAP4, GIMAP6, GIMAP7, GIMAP8, GIT2, GJB1, GLIPR1, GLIS3, GLRX5, GLS, GLYAT, GM2A, GMIP, GNB4, GNG2, GNPTAB, GOLM1, GPBAR1, GPD2, GPNMB, GPR171, GPR18, GPR34, GPRC5B, GPRC5C, GPRIN3, GPX2, GRAMD1B, GRHPR, GRK3, GRN, GUCY1B1, GZMA, GZMK, HACL1, HADH, HAGH, HAO1, HAO2, HAVCR2, HAX1, HCK, HCLS1, HCST, HDAC3, HEBP1, HEBP2, HECTD2, HEG1, HELLS, HEXIM2, HINT1, HINT2, HK3, HKDC1, HLA-A, HLA-DMA, HLA-DMB, HLA-DOA, HLA-DOB, HLA-DPB1, HLA-DRA, HLA-F, HMGCL, HMGCS2, HPN, HPRT1, HPSE, HS3ST1, HSD11B1, HSD17B10, HSD17B8, HSH2D, HSPA6, HSPB9, HSPBAP1, HSPE1, ICAM1, IER5, IFI16, IFI44L, IFIH1, IFIT3, IFRD2, IFT80, IGSF6, IKBKB, IKZF1, IKZF2, IKZF3, IL10RA, IL12RB1, IL15, IL16, IL18, IL27RA, IL2RB, IL32, IL4I1, IL7R, ILKAP, INPP4A, INPP4B, INPP5A, INPP5D, INTS6L, INTU, IPCEF1, IQGAP1, IRAK3, IRF4, IRF9, ITGA4, ITGAL, ITGAM, ITGAV, ITGAX, ITGB2, ITGB8, ITK, ITM2A, JADE2, JAK3, JAML, JTB, KCNJ16, KCNN2, KCTD12, KDM3B, KHK, KIF26B, KIRREL1, KLF6, KLHDC2, KLHL2, KLHL6, KLRB1, KNL1, KNTC1, KRT7, LACC1, LAIR1, LAPTM5, LAT, LCK, LCN2, LCP1, LCP2, LDHD, LDOC1, LEF1, LGALS2, LGALS3, LGALS3BP, LIF, LILRB1, LILRB2, LILRB3, LILRB5, LIMA1, LIMK2, LOC728392, LOXL1, LPAR5, LPCAT2, LPXN, LRRK1, LUM, LY75, LY9, LYN, LYZ, MACROD1, MAFK, MAIP1, MAML2, MAN2B1, MAP2K1, MAP3K1, MAP9, MARCHF1, MARCKS, MBOAT1, MCEE, MCM2, MCM3, MCM5, MCM8, MCOLN2, MCTP1, MCUB, MDFIC, MFSD6, MGAT4A, MGAT5, MGMT, MIB2, MICAL1, MICALL2, MID1, MIS18BP1, MLKL, MMAB, MMADHC, MMP2, MMP7, MNDA, MOB3A, MPC2, MPND, MPST, MR1, MRC2, MRPL14, MRPL20, MRPL24, MRPL34, MRPL40, MRPL46, MRPL54, MRPL55, MRPS15, MRPS18B, MRPS6, MRPS9, MS4A1, MS4A4A, MS4A7, MSN, MSR1, MSRA, MSRB1, MSRB2, MTHFD2, MTMR11, MVP, MXRA5, MYBL1, MYO1F, MYO1G, MYO5A, MYO6, MYOF, MZB1, NAA38, NABP1, NCEH1, NCKAP1L, NCKAP5L, NCOA5, NCOA7, NCOR2, NDC80, NDUFA2, NDUFAB1, NDUFB1, NDUFB11, NDUFB2, NDUFB4, NDUFB8, NDUFB9, NDUFC1, NECTIN3, NEDD9, NELL2, NEMP1, NENF, NEURL1B, NEURL3, NFKBIE, NHS, NIBAN1, NIN, NIPAL2, NIT2, NKG7, NLRC3, NLRC5, NOAZFP, NOD2, NOL8, NPAT, NPNT, NRROS, NTHL1, NTS, NUDT5, NUDT6, OAS2, OAS3, OCEL1, OCIAD2, OFD1, OGFRL1, OLFML2B, OSBPL3, OSCAR, P2RY13, P2RY14, P2RY6, P2RY8, PAG1, PAPLN, PAQR8, PARD3B, PARD6A, PARK7, PARP8, PARVG, PATL2, PCBD1, PCED1B, PCK2, PCMT1, PDE4A, PDE7A, PDGFD, PDP1, PECAM1, PEX19, PFDN2, PFKFB3, PGCKA1, PGM1, PGRMC1, PHACTR1, PHF11, PHF21A, PHTF2, PHYH, PIGR, PIK3CD, PIK3CG, PIK3R3, PIK3R5, PILRA, PIP4K2A, PLA2G15, PLA2G2A, PLA2G4A, PLAGL1, PLAUR, PLBD1, PLCL1, PLCXD2, PLEK, PLEKHA2, PLEKHB2, PLEKHO2, PLP2, PLPBP, PLSCR1, PLXDC2, PLXNA1, PLXNC1, PLXND1, PMVK, PNMA1, PNMA8A, PNP, POLR2J, POLR3GL, PON3, POP7, POU2AF1, POU2F2, PPP1R12A, PPP1R16A, PPP1R16B, PPP1R18, PPP1R1A, PPT1, PRAG1, PRDM1, PRDX3, PRDX5, PRDX6, PREX1, PRF1, PRKCB, PRKD2, PRKX, PROC, PRODH2, PSMB1, PSMB6, PTAFR, PTBP3, PTGDS, PTGER4, PTPN2, PTPN22, PTPN6, PTPN7, PTPRC, PTPRE, PVRIG, PXDN, PXMP2, PYCARD, QDPR, RAB8B, RAC2, RAD51, RAP1GAP2, RAP2A, RAP2B, RAPGEF6, RARRES1, RASA3, RASGEF1A, RASGRP1, RASSF4, RB1, RBMS2, RBP5, RCAN2, RCAN3, RCC2, REC8, RELL1, RFX3, RFX5, RGCC, RGL1, RGS10, RGS18, RHOQ, RIDA, RING1, RIPOR2, RNASE6, RNASET2, RNF145, RNF150, RNF213, RNF44, ROBO1, RPL11, RPS6KC1, RTN1, RUNX2, RUNX3, S100A11, S100A4, SAMD3, SAMD9, SAMD9L, SAMHD1, SAMSN1, SASH3, SC5D, SCCPDH, SCPEP1, SDC2, SDC3, SDHD, SEL1L3, SELENBP1, SELENOH, SELPLG, SEMA4D, SEPHS2, SERPINB1, SERPINB9, SERPINE2, SFMBT2, SGF29, SGK1, SH2D1A, SH3BGRL, SHMT2, SIGLEC1, SINHCAF, SIRPB2, SIVA1, SLA, SLAMF1, SLAMF7, SLAMF8, SLC10A1, SLC17A2, SLC18B1, SLC22A1, SLC25A20, SLC25A24, SLC25A26, SLC25A36, SLC26A2, SLC27A5, SLC36A1, SLC37A2, SLC38A1, SLC39A10, SLC39A8, SLC44A2, SLC66A2, SLC6A6, SLC7A1, SLC7A6, SLC7A7, SLC8A1, SLC9B2, SLCO3A1, SLFN11, SLFN13, SMCR8, SMDT1, SMIM12, SMIM19, SMUG1, SMURF2, SNRNP25, SNX20, SOD1, SORD, SORT1, SOX4, SOX9, SP100, SP110, SPATC1L, SPP1, SPR, SPRED1, SPRING1, SPRYD4, SRD5A1, ST13, ST14, ST3GAL6, ST8SIA4, STAT1, STAT2, STIL, STK10, STK17A, STK17B, STK39, STK4, STON1, STRADB, STX7, SURF1, SUSD1, SUSD6, SWI5, SYK, SYNPO, SYTL1, SYTL2, SYTL3, TACC1, TACO1, TACSTD2, TAGAP, TAP1, TAP2, TAT, TATDN2, TBC1D10C, TBC1D31, TBCA, TBCK, TBX2, TCEA3, TCF4, TCIRG1, TECR, TESC, TFEC, TGDS, TGFB1, THAP11, THBS2, THEMIS2, TIGIT, TIMP2, TLE4, TLR8, TM6SF1, TM6SF2, TMC6, TMC8, TMEM106A, TMEM120A, TMEM131, TMEM144, TMEM208, TMEM230, TMEM256, TMEM52, TMSB10, TNFAIP2, TNFAIP3, TNFAIP8, TNFRSF10C, TNFRSF17, TNFRSF21, TNFSF13B, TNFSF15, TOGARAM2, TOX, TOX3, TPM4, TPP1, TPPP2, TRAF3, TRAF3IP3, TRAF5, TRAFD1, TRAPPC6A, TRERF1, TRIB2, TRIM14, TRIM22, TRIM38, TRIM58, TRIM69, TRPT1, TRPV2, TSC22D3, TTC23, TTC36, TTL, TTYH3, TUBA1A, TUBE1, TYROBP, UBASH3A, UBASH3B, UBB, UBR1, UCK1, UCP2, UNC5C, UPB1, USP48, VAMP1, VAV1, VAV3, VCAN, VIM, VOPP1, VPS13C, WARS1, WAS, WASHC2C, WDR26, WDR74, WIPF1, WSB1, WWC3, WWTR1, XCL1, XRCC5, YWHAZ, ZAP70, ZBTB1, ZBTB33, ZC3HAV1L, ZDHHC7, ZEB2, ZFP90, ZG16, ZMAT3, ZNF101, ZNF106, ZNF117, ZNF143, ZNF260, ZNF32, ZNF430, ZNF511, ZNF532, ZNF585B, ZNF662, ZNF700, ZNF827, ZNF83, ZNHIT1, ZSWIM6, ZWILCH
Column: IMT2-3-e221-s001.xlsx-S5-Table_S5_Differential_expressed_genes_HBeAg-_Hepatitis_vs_HBeAg_infection

Genes (33): BTK, CCL18, CCL19, CCL20, CCL21, CCL4, CCL8, CD24, CD3G, CD8B, COL1A1, CTLA4, CXCL10, CXCL11, CXCL6, CXCL8, CXCL9, CXCR4, EPCAM, GPNMB, ICOS, IKZF3, JAK3, LGALS3, MS4A1, MZB1, PTPN22, RASGRP1, SIT1, SLAMF8, TIGIT, TREM2, XCL1
Column: IMT2-3-e221-s001.xlsx-Fig_1D-Fig1D

Genes (63): ACP2, AIM2, APIP, ARF6, ATG7, ATP6V0C, BCL2L1, BID, BMF, BNIP3, BRWD3, CASP1, CASP4, CASP8, CDKN1B, CDKN2D, CFLAR, CTSL, CTSV, DCAF12, DHX9, DNMT3A, EIF2AK4, FADD, FAS, FASLG, GSDMB, GSDMC, GSDMD, GSDME, GSK3B, GSN, GZMA, GZMB, HDC, IDH3B, IGF1R, KRT18, KRT8, LAMP1, LAPTM5, MDH2, MED24, MLKL, MTCH2, NAIP, NLRC4, NLRP9, PHB2, PIK3CG, PPARA, RB1, RIPK1, RIPK3, SH3GLB1, STK3, STK4, TLR3, TNF, TP53INP1, TREM2, VMP1, ZBP1
Column: IMT2-3-e221-s001.xlsx-Fig_1E-Fig1E

Genes (88): ACSS2, ACTA2, AKR1C1, ALAS2, ALDH6A1, APOB, APOE, ASGR1, ASS1, BCHE, CA1, CCL14, CD163, CD2, CD34, CD37, CD3D, CD3E, CD5L, CD7, CD79B, CD8A, CFTR, CLEC14A, CLEC1B, CLEC4G, COL1A1, COL3A1, CYGB, CYP2A6, CYP2A7, CYP2E1, CYP3A4, CYP3A7, DNASE1L3, EPCAM, FCN2, FLT1, G6PC1, GHR, GNLY, GSTA2, GZMK, HAMP, HBB, HLA-DPB1, HMGB2, HMGCS1, HP, HPR, HSD11B1, INMT, KLRB1, KRT18, KRT19, KRT7, LIFR, LTB, LYZ, MAFB, MARCO, MASP2, MS4A1, MZB1, NCOR2, NKG7, PCK1, PECAM1, PTPRC, RAMP3, RBP1, RND3, S100A13, S100A8, S100A9, SCD, SEC16B, SLBP, SOX9, SPARCL1, STMN1, TBXT, TF, TM4SF1, TM7SF2, TYMS, VSIG4, VWF
Column: IMT2-3-e221-s001.xlsx-Fig_2E-Fig_2E

Genes (89): ACSS2, ACTA2, AKR1C1, ALAS2, ALDH6A1, APOB, APOE, ASGR1, ASS1, BCHE, CA1, CD163, CD2, CD34, CD37, CD3D, CD3E, CD5L, CD7, CD79B, CD8A, CFTR, CLEC14A, CLEC1B, CLEC4G, CLEC4M, COL1A1, COL3A1, CYGB, CYP2A6, CYP2A7, CYP2E1, CYP3A4, DNASE1L3, EPCAM, FCN2, FLT1, G6PC1, GHR, GNLY, GPT, GZMB, GZMK, HAMP, HBB, HLA-DPB1, HMGB2, HMGCS1, HP, HPR, HSD11B1, INMT, KLRB1, KRT18, KRT19, KRT7, LIFR, LTB, LYZ, MAFB, MARCO, MASP2, MS4A1, MZB1, NCOR2, NKG7, PCK1, PECAM1, PTGDS, PTPRC, RAMP3, RBP1, RND3, RPP25L, S100A13, S100A8, S100A9, SCD, SEC16B, SLBP, SOX9, SPARCL1, STMN1, TF, TM4SF1, TM7SF2, TYMS, VSIG4, VWF
Column: IMT2-3-e221-s001.xlsx-Fig_3A-Fig_3A

Genes (88): ACSS2, ACTA2, AKR1C1, ALAS2, ALDH6A1, APOB, APOE, ASGR1, ASS1, BCHE, CA1, CD163, CD2, CD34, CD37, CD3D, CD3E, CD5L, CD7, CD79B, CD8A, CFTR, CLEC14A, CLEC1B, CLEC4G, CLEC4M, COL1A1, COL3A1, CYGB, CYP2A6, CYP2A7, CYP2E1, CYP3A4, DNASE1L3, EPCAM, FCN2, FLT1, G6PC1, GHR, GNLY, GZMB, GZMK, HAMP, HBB, HLA-DPB1, HMGB2, HMGCS1, HP, HPR, HSD11B1, INMT, KLRB1, KRT18, KRT19, KRT7, LIFR, LTB, LYZ, MAFB, MARCO, MASP2, MS4A1, MZB1, NCOR2, NKG7, PCK1, PECAM1, PTGDS, PTPRC, RAMP3, RBP1, RND3, RPP25L, S100A13, S100A8, S100A9, SCD, SEC16B, SLBP, SOX9, SPARCL1, STMN1, TF, TM4SF1, TM7SF2, TYMS, VSIG4, VWF
Column: IMT2-3-e221-s001.xlsx-Fig_3A-Unnamed_4

Genes (126): BTLA, C1QA, C1QB, C1QC, CCL1, CCL11, CCL13, CCL16, CCL17, CCL18, CCL19, CCL2, CCL20, CCL21, CCL4, CCL5, CCL7, CCL8, CCR1, CCR10, CCR2, CCR3, CCR4, CCR5, CCR6, CCR7, CCR8, CCR9, CD244, CD274, CD48, CD86, CSF1, CSF2, CSF3, CTLA4, CX3CL1, CX3CR1, CXCL1, CXCL10, CXCL11, CXCL12, CXCL13, CXCL14, CXCL16, CXCL17, CXCL2, CXCL3, CXCL5, CXCL6, CXCL8, CXCL9, CXCR1, CXCR2, CXCR3, CXCR4, CXCR6, EOMES, GPT, HAVCR2, IDO1, IL10, IL11, IL12A, IL12B, IL13, IL15, IL16, IL17A, IL17B, IL17C, IL17D, IL17F, IL18, IL1A, IL1B, IL2, IL20, IL21, IL22, IL23A, IL24, IL25, IL26, IL27, IL3, IL32, IL33, IL34, IL36A, IL36B, IL36G, IL4, IL5, IL6, IL7, IL9, LAG3, LGALS3, LGALS9, NLRC3, NLRC4, NLRC5, NLRP1, NLRP10, NLRP11, NLRP12, NLRP13, NLRP14, NLRP2, NLRP3, NLRP4, NLRP5, NLRP6, NLRP7, NLRP8, NLRP9, PDCD1, PDCD1LG2, TGFB1, TGFB2, TIGIT, TNF, TNFRSF14, XCL1, XCR1
Column: IMT2-3-e221-s001.xlsx-Fig_4A-Fig_4A

Genes (125): BTLA, C1QA, C1QB, C1QC, CCL1, CCL11, CCL13, CCL16, CCL17, CCL18, CCL19, CCL2, CCL20, CCL21, CCL4, CCL5, CCL7, CCL8, CCR1, CCR10, CCR2, CCR3, CCR4, CCR5, CCR6, CCR7, CCR8, CCR9, CD244, CD274, CD48, CD86, CSF1, CSF2, CSF3, CTLA4, CX3CL1, CX3CR1, CXCL1, CXCL10, CXCL11, CXCL12, CXCL13, CXCL14, CXCL16, CXCL17, CXCL2, CXCL3, CXCL5, CXCL6, CXCL8, CXCL9, CXCR1, CXCR2, CXCR3, CXCR4, CXCR6, EOMES, HAVCR2, IDO1, IL10, IL11, IL12A, IL12B, IL13, IL15, IL16, IL17A, IL17B, IL17C, IL17D, IL17F, IL18, IL1A, IL1B, IL2, IL20, IL21, IL22, IL23A, IL24, IL25, IL26, IL27, IL3, IL32, IL33, IL34, IL36A, IL36B, IL36G, IL4, IL5, IL6, IL7, IL9, LAG3, LGALS3, LGALS9, NLRC3, NLRC4, NLRC5, NLRP1, NLRP10, NLRP11, NLRP12, NLRP13, NLRP14, NLRP2, NLRP3, NLRP4, NLRP5, NLRP6, NLRP7, NLRP8, NLRP9, PDCD1, PDCD1LG2, TGFB1, TGFB2, TIGIT, TNF, TNFRSF14, XCL1, XCR1
Column: IMT2-3-e221-s001.xlsx-Fig_4A-Unnamed_4

Genes (35): C1QC, CCL18, CCL19, CCL2, CCL20, CCL21, CCL4, CCL5, CCL8, CCR5, CD274, CD48, CD86, CTLA4, CXCL1, CXCL10, CXCL11, CXCL13, CXCL5, CXCL6, CXCL8, CXCL9, CXCR3, CXCR4, EOMES, IDO1, IFNG, IL18, IL32, LGALS3, NLRC5, TGFB1, TIGIT, XCL1, XCR1
Column: IMT2-3-e221-s001.xlsx-Fig_4B_right-Fig_4B_Right; IMT2-3-e221-s001.xlsx-Fig_4B_right-Unnamed_8

Genes (66): APOBEC3B, APOBEC3G, APOL3, ASPHD2, BCL2L14, BTN3A2, BTN3A3, CCL2, CCL8, CD274, CD38, CD74, CDCP1, CMPK2, CTSS, CXCL10, CXCL11, CXCL9, DDX60, EPSTI1, ETV7, FLT3LG, GBP1, GBP3, GBP4, GBP5, GEM, HSH2D, IDO1, IFI16, IFI27, IFI44, IFI44L, IFI6, ISG15, ISG20, LAMP3, LGALS3BP, MX1, NLRC5, NOD2, OAS2, OAS3, PLEKHA4, PSMB9, RARRES1, RNF213, RSAD2, SAMD9, SAMD9L, SAMHD1, SERPINB9, SIDT1, SLFN5, SOCS3, STAT1, TACSTD2, TAP1, TAP2, TMEM217, TMPRSS3, TNFSF13B, TRIM22, TRIM31, VNN2, WARS1
Column: IMT2-3-e221-s001.xlsx-Fig_6A_left-Fig_6A_Left

Genes (79): APOBEC3B, APOBEC3G, APOL3, ASPHD2, BCL2L14, BTN3A2, BTN3A3, CCL2, CCL8, CD274, CD38, CD74, CDCP1, CMPK2, CTSS, CXCL10, CXCL11, CXCL9, DDX60, ELOVL7, EPCAM, EPSTI1, ETV7, FLT3LG, GBP1, GBP3, GBP4, GBP5, GEM, GPT, HLA-DMA, HLA-DMB, HLA-DOB, HLA-DPA1, HLA-DPB1, HLA-DQB1, HLA-DRA, HSH2D, IDO1, IFI16, IFI27, IFI44, IFI44L, IFI6, ISG15, ISG20, KRT23, LAMP3, LGALS3BP, MX1, NLRC5, NOD2, OAS2, OAS3, PLA2G2A, PLEKHA4, PSMB9, RARRES1, RNF213, RSAD2, SAMD9, SAMD9L, SAMHD1, SERPINB9, SFMBT2, SIDT1, SLFN5, SOCS3, STAT1, TACSTD2, TAP1, TAP2, TMEM217, TMPRSS3, TNFSF13B, TRIM22, TRIM31, VNN2, WARS1
Column: IMT2-3-e221-s001.xlsx-Fig_6A_right-Fig_6A_Right

Genes (78): APOBEC3B, APOBEC3G, APOL3, ASPHD2, BCL2L14, BTN3A2, BTN3A3, CCL2, CCL8, CD274, CD38, CD74, CDCP1, CMPK2, CTSS, CXCL10, CXCL11, CXCL9, DDX60, ELOVL7, EPCAM, EPSTI1, ETV7, FLT3LG, GBP1, GBP3, GBP4, GBP5, GEM, HLA-DMA, HLA-DMB, HLA-DOB, HLA-DPA1, HLA-DPB1, HLA-DQB1, HLA-DRA, HSH2D, IDO1, IFI16, IFI27, IFI44, IFI44L, IFI6, ISG15, ISG20, KRT23, LAMP3, LGALS3BP, MX1, NLRC5, NOD2, OAS2, OAS3, PLA2G2A, PLEKHA4, PSMB9, RARRES1, RNF213, RSAD2, SAMD9, SAMD9L, SAMHD1, SERPINB9, SFMBT2, SIDT1, SLFN5, SOCS3, STAT1, TACSTD2, TAP1, TAP2, TMEM217, TMPRSS3, TNFSF13B, TRIM22, TRIM31, VNN2, WARS1
Column: IMT2-3-e221-s001.xlsx-Fig_6A_right-Unnamed_4

Genes (71): APOBEC3B, APOBEC3G, APOL3, ASPHD2, BCL2L14, BTN3A2, BTN3A3, CCL2, CCL8, CD274, CD38, CD74, CDCP1, CMPK2, CTSS, CXCL10, CXCL11, CXCL9, DDX60, ELOVL7, EPCAM, EPSTI1, ETV7, FLT3LG, GBP1, GBP3, GBP4, GBP5, GEM, HSH2D, IDO1, IFI16, IFI27, IFI44, IFI44L, IFI6, ISG15, ISG20, KRT23, LAMP3, LGALS3BP, MX1, NLRC5, NOD2, OAS2, OAS3, PLA2G2A, PLEKHA4, PSMB9, RARRES1, RNF213, RSAD2, SAMD9, SAMD9L, SAMHD1, SERPINB9, SFMBT2, SIDT1, SLFN5, SOCS3, STAT1, TACSTD2, TAP1, TAP2, TMEM217, TMPRSS3, TNFSF13B, TRIM22, TRIM31, VNN2, WARS1
Column: IMT2-3-e221-s001.xlsx-Fig_6B-Fig_6B

Genes (38): APOBEC3B, APOBEC3G, BTN3A3, CCL2, CD274, CD38, CD74, CDCP1, CMPK2, CTSS, CXCL10, CXCL11, DDX60, EPSTI1, FLT3LG, IDO1, IFI16, IFI27, IFI44, IFI44L, IFI6, ISG15, ISG20, LAMP3, LGALS3BP, MX1, NOD2, OAS2, OAS3, PLEKHA4, PSMB9, RARRES1, RSAD2, TAP1, TMEM217, TMPRSS3, TNFSF13B, WARS1
Column: IMT2-3-e221-s001.xlsx-Fig_6C_D-Fig_6C_D

Paper: PMC11316924 (part 2 of 2)
